Paper: PMC6773562
Gene lists read by software from the paper's tables and supplementary files (Rummagene). Names were converted to human gene symbols, whatever the organism studied; row order is not kept.

Column: 152705_1_supp_359575_p1bxk9.xlsx-ST_S5-Unnamed_1
Caption: Supplementary Table S5
Genes (6): CILP, COMP, DCD, FN1, MGP, PRELP

Column: 152705_1_supp_359565_phbxk8.xlsx-101_unique_proteins-Unnamed_2
Caption: Supplementary Table S2
Genes (98): ABI3BP, ACAN, AEBP1, AHNAK, ALB, ANXA1, APOA1, APOA4, APOC3, APOE, ARG1, BGN, C1S, C3, CDSN, CHAD, CHI3L2, CILP, CILP2, CLU, COL11A2, COL1A1, COL1A2, COL24A1, COL25A1, COL2A1, COL3A1, COL4A1, COL4A2, COL4A5, COL4A6, COL5A2, COMP, CUBN, DCD, DCN, DSC1, DSG1, ECRG4, F5, FAT4, FGA, FGB, FGG, FMOD, FN1, GAPDH, H2BC1, HBA1, HBB, HBD, HBE1, HECTD4, HSPA1A, HTRA1, HTRA3, ITIH2, KRT1, KRT10, KRT24, KRT9, LTBP2, MEF2B, MEGF10, MFGE8, MGP, MIA, MMP3, MUC17, NTN1, OGN, PCOLCE2, PDP1, PKM, PLA2G2A, PLEKHM2, PLXDC2, PRELP, PRG4, RAPGEFL1, RARRES2, RNASE4, SAA1, SAA2, SEMA3D, SERPINE2, SHOX2, SMOC2, TASP1, TGFBI, THBS3, THBS4, TNC, TNFRSF11B, TTR, TUBB4B, VIM, VTN
